Paper: PMC11697063
Gene lists read by software from the paper's tables and supplementary files (Rummagene). Names were converted to human gene symbols, whatever the organism studied; row order is not kept.

Column: main.nxml-Table_1-Enzyme
Genes (11): KITLG MDM4 RNF2 SKP2 STUB1 TRAF6 TRAF7 TRIM28 TRIM31 USP8 ZUP1

Column: main.nxml-Table_2-Enzyme
Genes (13): FBXW7 IL17RB ITCH KLHL22 MARCHF1 MARCHF9 MDM2 OTUD5 SYVN1 TRIM24 TRIM28 USP22 ZUP1

Column: main.nxml-Table_2-Name
Genes (15): CD47 FBXO38 MYC OTUB1 OTUD6A PRDM1 RNF125 TNFAIP3 TRAF6 UBA6 UBR5 USP12 USP18 USP22 YAP1

Column: main.nxml-Table_3-Enzyme
Genes (5): COL3A1 FBXW2 MDM2 TRIM13 ZUP1

Column: main.nxml-Table_3-Name
Genes (8): MMP9 OTUD7B SYVN1 TNFAIP3 TRAF4 USP15 USP18 USP3
